Paper: PMC7408476
Source: Rummagene, which extracts columns of genes from supplementary tables. Genes are given as human symbols even where the study used another organism, and not in the table's order.

Column: cancers-12-01792.nxml--Ligands_Substrates
Genes (5): FCN2 MASP2 FCN3 COLEC10 COLEC11
